Paper: PMC11494309
Source: Rummagene, which extracts columns of genes from supplementary tables. Genes are given as human symbols even where the study used another organism, and not in the table's order.

Column: pnas.2411321121.sapp.pdf-35-MAPK3
Genes (13): MAP2K3 MAPK9 MAP3K1 MAPK8 MAPK7 MAP2K2 MAPK10 MAPK13 MAPK12 MAP2K4 MAPK6 MAP2K5 MAP2K1

Column: pnas.2411321121.sapp.pdf-37-Target_gene
Genes (29): PIK3R3 AKT1 FGF11 BMAL1 AKT3 CHEK1 FGFR2 VEGFB FGF8 IGF1R FLT4 MAPK8 MAP3K5 PCDH11Y VEGFD MAP2K2 PER1 GAPDH BMAL2 HRAS SYP FGFR3 MAP3K2 MAPK1 KRAS PIK3CB CHGA CRY1 FGF18

Column: pnas.2411321121.sd06.xlsx-272_genes-gene
Genes (270): ADCY1 TPD52L1 KIAA1549 MRPL41 CD40 AHSA1 CBX8 PYCARD KBTBD6 INHBB PPP1CB CKB ZDHHC23 PRDM15 COBL CS HOXC4 WNT9B PTDSS2 ANPEP HOXB13 SMYD2 MECOM TMPRSS3 CACNA1H RANBP3 ATP5MF-PTCD1 AGBL3 ICMT CDH26 IL17B STXBP1 SLC35B4 SNRNP200 CHD1L HOXC5 GLYATL1 HBA1 GAS6 CAMKK1 MOB1A C2orf76 CORO1B NR2F2 GPHRA PARD3B PHF8 UBE2K HOXC6 CDC23 COMT PDXDC1 SLAIN2 TCF12 RASA3 CCNI2 MCRIP2 EIF3D SGPP1 SHISA2 IREB2 CPLANE2 FMN2 B4GALNT4 NDRG1 TUBGCP3 BRAT1 IDH2 ANKRD34A DNAH8 ABCC6 NHERF2 RER1 ESRRA UBE3C FOXRED2 POLR3A TYRO3 AKAP1 TOP1MT PHTF2 TTC38 GALR3 PCYT2 APOLD1 KLC2 LY6E URGCP-MRPS24 RTL6 GP6 TMEM121 CFAP99 TCAIM CTRL PCSK6 RNPEPL1 HOXA4 AXIN1 PEX5 MAP3K6 RHOF MMAB TARBP1 RNASET2 FKBP4 DMXL2 KLHL29 SHROOM2 MYADML2 KIAA0930 NMRAL1 GPHN ATP1B3 ARHGEF10 ZBTB42 TMX4 TTC6 MKLN1 UQCRC2 KCNQ2 TUT1 CARMIL3 RPS9 GRM3 TPST1 UTRN KCNQ4 ACSS1 BICD2 NKD1 PHACTR1 BBS4 TAF1B STXBP5L RNH1 SETD4 MOGAT2 DDX18 GABPA SFTPA2 ZNF778 TRABD HAS3 MCCC2 AMER1 PDE4C SND1 UQCC3 CELF4 EIF4H FRMD1 NEK5 BNIP1 EIF4E3 ACOT7 DISP2 NAXE NOL12 PLPP4 KCTD20 NUP210 PDXK ACAT1 PPM1F NR5A2 TESMIN TBC1D10C MATN4 ABCB10 RPS6KB2 NXPH4 HPRT1 SLC49A3 WDR7 LIMS1 PREB DNMT3B DNAJC8 LENG9 HIP1 UBE2G2 VWA2 TSPAN4 CIMAP2 WDR35 HGD E4F1 INTS8 SSNA1 KCNAB2 DDHD1 LRRC58 KHDRBS1 SLC4A4 SYTL1 XPNPEP1 RAD54L2 DLD HCFC1 APRT NFIX NSMF JAG2 NECAB3 APEH PITRM1 CCDC83 SPRY1 RAB3GAP2 PHKB EGFL7 TEDC1 ZNF709 MATR3 NAPRT ATAD3B DAP3 KCNA1 EIF2S3 PRPF8 EARS2 NR5A1 PPM1B PPP1R12B SARDH PXMP2 CDNF EPHX2 PTDSS1 CD160 SPATA13 ASB1 ABAT GPI SEPTIN6 LRBA HSPA1L RPL10A BAMBI WDR90 PLB1 INVS PHLDA2 CCDC3 ELL3 JPH2 COA6 UQCRHL HOXA5 AMBP HMGN3 ABCC1 CBFB HDAC4 WWC1 MCF2L ULK3 UNC80 SEC16B SMARCD2 SLC25A43 GPR157 TMC3 VDAC1 TVP23A LIMCH1 HDHD5 MLKL PLEKHB2 MXI1
